Paper: PMC9145894
Source: Rummagene, which extracts columns of genes from supplementary tables. Genes are given as human symbols even where the study used another organism, and not in the table's order.

Column: ijms-23-05729.nxml--Disease
Caption: In **Table 4**  NCL subtypes and abnormalities in diagnostic test results [3,4,16,20]CLN1CLN2CLN3CLN4CLN5CLN6CLN7CLN8CLN10CLN11CLN12CLN13CLN14
Genes (13): DNAJC5, CLN5, GRN, ATP13A2, CTSF, CLN3, CLN6, PPT1, MFSD8, KCTD7, CTSD, TPP1, CLN8
